Paper: PMC7993866
Gene lists read by software from the paper's tables and supplementary files (Rummagene). Names were converted to human gene symbols, whatever the organism studied; row order is not kept.

Column: ppat.1009419.s011.xlsx-Sheet1-Unnamed_1
Caption: based on their differential expression between E3CmRBPJ and E3C-WT trans-complemented cells (Fig 5B and **S4 Table**)  Summary of dependencies upon RBPJ or CtBP interaction for regulation by EBNA3C.Left table lists EBNA3C induced genes according to whether their regulation required the EBNA3C-RBPJ interaction or the EBNA3C-CtBP interaction. Genes listed as DEPENDENT could not be regulated by EBNA3CmRBPJ (second column) or EBNA3CmCtBP (third column). For genes listed as INDEPENDENT there was no impaired regulation with EBNA3CmRBPJ (second column) or EBNA3CmCtBP (third column). Genes listed as PARTIAL exhibited partially impaired regulation with the appropriate mutant. Note that the majority of the 134 EBNA3C induced and 87 EBNA3C repressed genes were not able to be classified in this analysis.(XLSX)  Click here for additional data file
Genes (32): ALOX5, ALOX5AP, ANXA1, CCL3, CD44, CLMN, DENND5B, DTX3L, DUSP5, ENDOD1, EXT1, FUT8, GPATCH11, HEG1, IFI44L, IL16, IL6R, ITGAX, KCNN3, MGAT5, MUC13, MX1, PARP9, PTAFR, RBPJ, SLC12A8, SMAD3, SP110, SYK, TGFBR3, TMEM154, VIM

Column: ppat.1009419.s011.xlsx-Sheet1-Unnamed_2
Genes (25): ALOX5, ALOX5AP, ARHGEF3, CAPN2, CCL4, CD44, DENND5A, DTX3L, DUSP5, ENDOD1, HHEX, IFI44L, IL16, IL6R, ITGAX, KCNN3, MUC13, MX1, OAS3, PARM1, PARP9, PTAFR, SMAD3, TGFBR3, TMEM154

Column: ppat.1009419.s011.xlsx-Sheet1-Unnamed_5
Genes (26): ANKMY2, ARHGAP25, BMP4, BZW2, CCR8, CD28, CLEC2D, COBLL1, DNMBP, EML5, GPR155, HECW2, IL18R1, IL1R2, LY75, PHACTR2, PLD1, PPM1L, PRL, PXDNL, RAB29, RBPJ, SLCO5A1, SPTBN1, STARD13, TIMD4

Column: ppat.1009419.s011.xlsx-Sheet1-Unnamed_6
Genes (25): ANKMY2, ARHGAP25, BMP4, BZW2, CGN, CLEC2D, COBLL1, EML5, FHOD3, GIMAP5, GIMAP6, GPR155, HECW2, IL18R1, NCALD, PHACTR2, PKHD1, PLD1, PPM1L, PRL, PXDNL, RAB29, STARD13, TIMD4, TNFRSF11A

Column: ppat.1009419.s012.xlsx-Primer_information-Unnamed_2
Caption: (15 seconds at 95°C and 30 seconds at 60°C) using primers as shown in **S5 Table**  Sequences of PCR primers used in this study.Primer pairs used for qRTPCR and ChIP qPCR are reported with the Entrez gene symbol of the transcript or regulatory region of the gene they were used to investigate. For each pair, the primer sequence is reported or, in the case of previously published primers, the appropriate reference.(XLSX)  Click here for additional data file
Genes (24): ADAM28, AICDA, ALOX5AP, ANKMY2, BCL6, BMP4, BZW2, CCR8, CD44, EIF2AK3, GIMAP5, GIMAP6, HHEX, IL16, LRRK2, NCALD, NLRP3, PARP9, PPIA, PTAFR, SCT, SETD7, SMAD3, TBP

Column: ppat.1009419.s010.xlsx-134_87_EBNA3C_regulate_genes-Unnamed_1
Caption: (Fig 3D). We also compared our putative EBNA3C regulated genes with previously published data (**S3 Table**)  Comparison of EBNA3C regulated genes with previous studies.Table includes the high confidence 134 EBNA3C induced and 87 EBNA3C repressed genes corresponding to the intersections of the Venn diagrams in Fig 3A. For each gene the table reports: Entrez gene number (Number), Entrez Symbol (Symbol), log2 fold changes in response to EBNA3C and adjusted p-values from our study, and log2 fold changes in response to EBNA3C from the studies of Zhao, et al. 2011 and Skalska, et al. 2013 as indicated.(XLSX)  Click here for additional data file
Genes (209): ADAM19, ADAM23, ADGRG5, ADO, AICDA, AIM2, AKAP6, ALOX5, ALOX5AP, ANKMY2, ANTXR2, ANXA1, APOL6, ARHGAP25, ARHGEF3, BMP4, BZW2, C12orf42, CADPS2, CAPN2, CASP10, CCL3, CCL4, CCL4L1, CCR8, CD1C, CD200, CD28, CD38, CD44, CD84, CDKN2A, CDKN2C, CGN, CHST11, CIPC, CLDN1, CLEC2D, CLMN, COBLL1, COL24A1, CPEB3, CR2, CRLF2, CUEDC1, CYRIA, CYTH3, DAPK1, DDX60, DEGS1, DENND5A, DENND5B, DNMBP, DNMT3A, DTX3L, DUSP3, DUSP5, EBF1, EFR3B, EML5, ENC1, ENDOD1, ENTPD1, EPB41L4B, EPSTI1, EXT1, F2R, F8, FAF1, FAT1, FBN1, FCRL1, FCRL2, FCRL5, FHOD3, FUNDC2, FUT8, FYN, GALM, GCNT1, GCSAM, GIMAP5, GIMAP6, GLUL, GLYATL2, GPATCH11, GPR155, GPR18, GPR183, HECW2, HEG1, HERC6, HHEX, HHLA2, HLA-DMB, HNRNPLL, IFI44, IFI44L, IFIT1, IFIT5, IL16, IL18R1, IL1R2, IL6R, IL7R, IQGAP2, ITGAX, ITGB3, JCHAIN, KCND2, KCNN3, KIF13A, KLHL13, LAMC1, LBH, LRRK2, LURAP1L, LY75, MACROD2, MAP3K8, MAP4K4, MAPRE2, MED13L, MGAT5, MNDA, MPEG1, MUC13, MX1, MYO3B, NCALD, NCOA1, NEDD9, NEXMIF, NLRP3, NMT2, NUGGC, OAS3, P3H2, PARM1, PARP12, PARP9, PECAM1, PHACTR2, PIEZO2, PIK3CG, PITPNC1, PKHD1, PLD1, PLEK, PLPP3, PPM1L, PRF1, PRL, PTAFR, PTPRJ, PTPRM, PXDNL, RAB29, RAB31, RASGRP1, RB1, RCBTB2, RFLNB, RIN3, RIPOR2, SAMHD1, SEMA5A, SETD7, SH3BP5, SLAMF1, SLAMF6, SLC12A6, SLC12A8, SLC41A1, SLCO4C1, SLCO5A1, SLFN12L, SMAD3, SP110, SP140, SPTBN1, SPTY2D1, ST3GAL1, STAP1, STARD13, SYK, TBC1D1, TBC1D9, TGFBR3, TIMD4, TLCD4, TLR4, TMCC3, TMEM154, TMT1A, TNFRSF11A, TNFSF14, TRANK1, TRIB2, TRIO, TSPAN12, TTYH2, UPB1, VCL, VIM, XAF1, XBP1, ZFYVE9, ZNF608
